Paper: PMC13019430
Gene lists read by software from the paper's tables and supplementary files (Rummagene). Names were converted to human gene symbols, whatever the organism studied; row order is not kept.

Column: ac5c07257_si_005.xlsx-Annotation-Unnamed_5
Genes (546): AARS2, ABAT, ABCB10, ABCB6, ABCB7, ABHD10, ABHD11, ACAD10, ACAD9, ACADM, ACADS, ACADSB, ACO2, ACOT13, ACOT2, ACSF2, ACSF3, ACSL1, ACSL4, ACSS1, ACSS3, ACYP2, ADAR, ADO, ADPRS, AFG3L2, AGK, AIFM1, AK3, AK4, AKAP1, AKAP10, AKR7A2, ALAS1, ALDH1L2, ALDH4A1, ALDH5A1, ALDH6A1, ALDH7A1, ALDH9A1, ALKBH1, APEX1, ARL2, ARMC1, ARMCX3, ATAD1, ATAD3B, ATP5F1C, ATP5F1E, ATP5IF1, ATP5ME, ATP5MG, ATP5PB, ATP5PD, ATP5PF, ATP5PO, ATPAF1, BAX, BCAT2, BCKDHA, BDH1, BNIP3, BNIP3L, BOLA3, BRI3BP, C15orf40, C2orf69, CCDC90B, CD46, CDK5RAP1, CEBPZOS, CHDH, CKMT2, CLPB, CLPP, CLPX, CLUH, CLYBL, COA1, COA5, COA6, COA7, COASY, COQ5, COQ6, COQ7, COQ8A, COQ8B, COQ9, COX11, COX14, COX16, COX17, COX18, COX19, COX4I1, COX5B, COX6C, COX7A2, COX7A2L, COXFA4, CPOX, CPT1A, CPT2, CRAT, CRYZ, CTPS2, CXorf38, CYB5R1, CYB5R3, CYC1, CYCS, CYP1A1, CYP24A1, DAP3, DARS2, DBT, DCXR, DDX28, DECR1, DHFR, DHODH, DHRS2, DHRS4, DHTKD1, DIABLO, DLAT, DLD, DLST, DMAC2L, DNA2, DNAJC11, DNAJC15, DNAJC19, DNMT1, DTD1, DTYMK, DUS2, DUSP11, ECH1, ECHS1, ECI1, ECI2, ECSIT, ELAC2, ENDOG, ENOSF1, ERAL1, ETFB, ETFDH, EXD2, FAHD1, FAHD2B, FAM162A, FASTKD2, FASTKD5, FECH, FEM1B, FH, FIS1, FPGS, FUNDC2, GATB, GCDH, GFER, GFM1, GHITM, GLOD4, GLS, GLUD1, GLUD2, GOLPH3, GOT2, GPAM, GPD2, GPT2, GPX4, GRHPR, GRPEL1, GSTK1, GSTZ1, GTPBP10, HADH, HADHA, HARS2, HCCS, HDHD5, HEBP1, HIBADH, HMGCL, HPDL, HSCB, HSD17B7, HSDL2, HSPE1, HTATIP2, IARS2, IDE, IDH2, IDH3G, ISCA1, ISCU, KIAA1191, KIF23, KIFC3, KYAT3, L2HGDH, LACTB, LACTB2, LAP3, LARS2, LETM1, LIAS, LIG3, LMO7, LYPLA1, LYPLAL1, LYRM1, LYRM4, LYRM7, MACROD1, MAIP1, MARS2, MAVS, MCAT, MCCC1, MCL1, MCU, MCUR1, ME2, MECR, METTL9, MFN1, MFN2, MICOS13, MICU1, MICU2, MIGA2, MIMS1, MIMS2, MIPEP, MIX23, MLYCD, MMAB, MMADHC, MMUT, MPG, MPST, MRM1, MRM3, MRPL1, MRPL11, MRPL12, MRPL13, MRPL14, MRPL15, MRPL16, MRPL19, MRPL20, MRPL21, MRPL22, MRPL24, MRPL27, MRPL3, MRPL30, MRPL32, MRPL33, MRPL36, MRPL38, MRPL39, MRPL4, MRPL40, MRPL41, MRPL42, MRPL44, MRPL45, MRPL46, MRPL47, MRPL48, MRPL49, MRPL50, MRPL53, MRPL54, MRPL58, MRPL9, MRPS10, MRPS11, MRPS12, MRPS15, MRPS16, MRPS17, MRPS18A, MRPS18B, MRPS18C, MRPS2, MRPS23, MRPS24, MRPS25, MRPS26, MRPS27, MRPS28, MRPS31, MRPS34, MRPS35, MRPS5, MRPS6, MRPS7, MRPS9, MRRF, MSRA, MSRB2, MSTO1, MT-ATP6, MT-CYB, MT-ND2, MTCH1, MTERF1, MTERF3, MTERF4, MTFR1, MTFR1L, MTG2, MTIF2, MTIF3, MTNAP1, MTO1, MTPAP, MTX2, MUL1, MYG1, MYO19, NARS2, NAXE, NDUFA11, NDUFA12, NDUFA13, NDUFA3, NDUFA5, NDUFA6, NDUFA7, NDUFA8, NDUFA9, NDUFAF1, NDUFAF2, NDUFAF4, NDUFAF6, NDUFB1, NDUFB10, NDUFB11, NDUFB3, NDUFB5, NDUFB6, NDUFB7, NDUFB9, NDUFS2, NDUFS3, NDUFS4, NDUFS5, NDUFS6, NDUFV2, NFS1, NGRN, NIPSNAP2, NIPSNAP3A, NIT2, NLN, NOA1, NOCT, NSUN2, NT5C3A, NT5DC2, NT5DC3, NTHL1, NTPCR, NUBPL, NUDT1, NUDT9, OCIAD2, OMA1, OXA1L, OXCT1, OXNAD1, PAM16, PARK7, PARS2, PC, PCCB, PCK2, PDE12, PDHB, PDHX, PDK2, PDK3, PDP1, PDPR, PDSS1, PDSS2, PGAM5, PHB1, PHB2, PLPBP, PMAIP1, PMPCB, PNPLA4, PNPO, PNPT1, POLDIP2, POLG, POLRMT, PPDPF, PPIF, PRDX3, PRDX5, PRELID1, PRELID3B, PREP, PREPL, PRORP, PTCD1, PTGES2, PTGR3, PTPMT1, PTPN11, PTRH2, PTRHD1, PUS1, PYCR2, PYROXD2, PYURF, QDPR, QRSL1, QTRT1, RAB24, RACGAP1, RANBP6, RARS2, RDH13, REXO2, RFK, RHOT2, RIDA, RMDN1, RMDN3, RMND1, RNASEH1, RPIA, RPL7L1, RPUSD3, RPUSD4, RTN4IP1, SAMM50, SARS2, SCCPDH, SCO1, SDE2, SDHA, SFXN1, SFXN2, SIRT2, SIRT5, SLC11A2, SLC25A12, SLC25A13, SLC25A15, SLC25A24, SLC25A25, SLC25A3, SLC25A31, SLC25A32, SLC25A39, SLC25A4, SLC25A40, SLC25A46, SLC25A5, SLC25A6, SLC30A9, SLIRP, SMIM20, SNAP29, SPATA20, SPR, SQOR, SSBP1, STARD7, STOML2, STX17, SUCLG1, SUCLG2, SUPV3L1, SURF1, SYBU, SYNJ2BP, TACO1, TAMM41, TATDN1, TDRKH, TEFM, TFAM, TFB2M, THG1L, THNSL1, TIMCC, TIMM10, TIMM13, TIMM50, TIMM9, TIMMDC1, TMEM14C, TOMM20, TOMM34, TOMM40, TOMM7, TOMM70, TOP3A, TPM3, TRABD, TRIAP1, TRIT1, TRMT1, TRMT10C, TRMT11, TRMT5, TRMU, TRNT1, TRUB1, TRUB2, TST, TTC8, TUFM, TWNK, TXN2, TXNRD2, UQCC1, UQCC5, UQCC6, UQCRC1, UQCRC2, UQCRQ, VARS2, VPS13D, VWA8, XPNPEP3, YARS2, YME1L1, YRDC, ZNF703
